Gene lists read by software from the paper's tables and supplementary files (Rummagene). Names were converted to human gene symbols, whatever the organism studied; row order is not kept.

Genes (23): ATM, CHEK2, DLK1, F2RL1, FOXG1, GATA2, GFI1B, JAK2, KPNA4, MAD1L1, MECOM, MKLN1, MRPS31, NUDT3, PRKCE, RUNX1, SCHIP1, SH2B3, SLC12A7, STXBP5L, TERT, TET2, ZNF521
Column: NIHMS1609342-supplement-1609342_SuppTables.xlsx-Table_S2-Unnamed_11
Caption: and FinnGen, comprising a combined sample size of 2,949 MPN cases and 835,554 controls (**Supplementary Table 1**)

Genes (26): ATM, CHEK2, DNAJB8, EPAS1, FOXO1, GATA2, IFT80, IL12A, MAD1L1, MECOM, MKLN1, MRPS31, NDUFS6, PODXL, PRKCE, RUNX1, RUVBL1, SEC61A1, SH2B3, SLC12A7, SLC25A15, STXBP5L, TERT, TET2, TRIP13, WBP4
Column: NIHMS1609342-supplement-1609342_SuppTables.xlsx-Table_S5-Unnamed_10
Caption: and FinnGen, comprising a combined sample size of 2,949 MPN cases and 835,554 controls (**Supplementary Table 1**)

Genes (8): ATM, ATXN2, GATA2, HMGA1, MRPS31, NUDT3, SH2B3, TERT
Column: NIHMS1609342-supplement-1609342_SuppTables.xlsx-Table_S6-Unnamed_12
Caption: and FinnGen, comprising a combined sample size of 2,949 MPN cases and 835,554 controls (**Supplementary Table 1**)

Genes (16): ATM, CHEK2, GATA2, GFI1B, JAK2, KPNA4, MECOM, MKLN1, MRPS31, NUDT3, RUNX1, SCHIP1, SH2B3, TERT, TET2, ZNF521
Column: NIHMS1609342-supplement-1609342_SuppTables.xlsx-Table_S7-Unnamed_1; nihms-1609342.nxml--Nearest_gene
Caption: and FinnGen, comprising a combined sample size of 2,949 MPN cases and 835,554 controls (**Supplementary Table 1**)

Paper: PMC7606745
